Paper: PMC8568969
Gene lists read by software from the paper's tables and supplementary files (Rummagene). Names were converted to human gene symbols, whatever the organism studied; row order is not kept.

Column: 41467_2021_26588_MOESM4_ESM.xlsx-Supplementary_DATASET_1-Unnamed_2
Caption: Supplementary Data
Genes (845): DDX3X, HEATR1, ATRX, GSR, NT5DC2, CTBP2, SLU7, PLD3, PCBP2, PKM, ATXN2L, MACROH2A2, TRA2A, HOXD13, YWHAG, PARP1, SUB1, RPS18, DNAJA1, TNPO1, PDCD11, PCMT1, CDSN, DENR, XDH, PELO, HNRNPU, MCM6, KHSRP, H1-10, MCMBP, TCOF1, SERPINB3, RPL12, ZFR, ANLN, ZC3H14, CCT2, RPL18A, SLC25A6, TP53BP1, PRMT3, FARSA, QARS1, AHCTF1, TIMM50, UQCRC2, HAGH, SLC25A5, RANGAP1, RPL18, POLR1C, ARID1B, NIP7, MPHOSPH10, SPRYD7, MYH10, RPL13A, DDX24, GNB1L, PUF60, RABL3, PRPF6, CARS1, MYBBP1A, GRB2, MYH9, GPC4, LSM12, RPL28, MSL1, CNBP, RPSA, SLC25A3, HSPA4, TUBB2B, TFAM, KIF23, EMC1, DNMT1, PHF6, SND1, ANXA2, NKRF, IGF2BP3, PRDX6, SRBD1, RPS25, MBD1, SNRNP200, CAPZA2, ATP6V1G1, XRCC5, ATP2A2, RNF126, ZMYM4, RPL37A, NOP58, CALM3, DDX51, KIF2C, LYPLAL1, RPS27A, FARSB, LRIF1, RRM1, RPL9, UTP18, EIF4A3, HSPA4L, DOCK11, MPHOSPH8, VBP1, TBL3, KRT5, PDS5B, PRMT1, POGZ, TASOR, SERPINB12, RBM28, MTCH2, CHD1L, GLOD4, WDR3, ERH, NCKAP1, MATR3, FAF2, SEC23A, PITHD1, EHMT1, CNN3, SSRP1, DNAJA2, CAPZA1, KPNA2, CHD4, ISOC2, YBX1, HNRNPA3, PABPC1, PGAM5, BAZ1B, NOSIP, HNRNPF, TXLNG, POLR2B, CENPC, ZC3HAV1L, VDAC2, ADA, FXR1, PHIP, DNAH14, SNRPA1, RPL5, RPS27L, NIPBL, OGT, TRIP12, ARG1, DHX9, HNRNPL, USP9X, DDX52, TXNDC5, HSPA1B, IRAK1, PAICS, KIF4A, C1QBP, DDX18, SRPRB, ELP1, PHF14, DSP, RUVBL2, LAS1L, FLG2, EPRS1, PSMC5, YTHDF2, MCM7, MSRB3, ACTB, RPL23A, ARID1A, PDCD6IP, AKAP1, DDX21, FBL, PARK7, RFC3, DNAJC2, NSD2, TARDBP, PAPSS1, ADRM1, XPO5, CDKN2AIP, NOL10, NUBP2, AKAP8L, NEK9, SUN1, VCP, ADI1, CDK1, YWHAE, APOBEC3C, ADAR, MGA, TUBB4B, SPIN2B, TAF10, UQCRC1, BUB3, HMGA1, INTS7, WDR36, PALLD, RSL1D1, MTF2, BAG2, HSPA5, RPL23, RPL14, RPL35A, TOP3A, GATAD2B, RRP12, CHD7, ALKBH4, KRT6A, RRS1, PPP2R2A, CSRP2, PEF1, DLGAP5, DAZAP1, PCBP1, ADNP, YES1, POLR2E, ATXN10, DHX15, SPTLC1, SMARCA5, NAT10, YY1, RADX, SUMO1, SCO2, IARS1, SAP18, WDR46, MACROH2A1, EIF4A1, ACTR3, RACK1, RPS5, LIMA1, SRSF7, GMDS, WDR76, PRDX3, FUBP3, HNRNPH3, ERO1A, EBNA1BP2, WDR43, DIDO1, NOM1, PSMA4, HCCS, UBE2M, NUP50, SF3B1, PHB1, SAFB2, RFC2, SNRPD3, FTSJ3, HDAC6, RIF1, H3-7, CSDE1, FLAD1, RAB21, RCC1, RPL24, NUP107, LIG3, DBNL, ALDH18A1, DSG1, DNAJA3, DNAJB6, IRS4, SMC4, RAB11A, RBX1, CEBPZ, RIOX2, HDLBP, PFAS, KDM4D, DDB1, RPL8, CCT6A, MCCC2, ITGB1, LANCL2, GARS1, LMNB2, XRCC6, ATP5F1C, LMNB1, BLM, YWHAZ, SNU13, FLG, BAZ1A, PM20D2, MSH6, NUCLEOLIN, HSPA9, BMS1, DBN1, PSMA5, TAF6, NUP160, RPS19, RBM14, LYAR, LMNA, SMCHD1, RPS6, ABCB7, CALML5, H4C1, VDAC1, GOPC, MPG, CAD, RPF2, MKI67, CSTA, DSTN, DDX54, NIFK, AIFM1, CTPS1, LRP1B, RPL11, DEK, KIAA1671, ZNF326, FABP3, NOP2, RPS16, CENPV, CCAR2, DNPEP, XPOT, EMC4, PEPD, CAPZB, HLTF, SRSF1, CRKL, ACP6, PLEC, RRP9, CARM1, FABP5, TMPO, DDX27, DIS3, NLE1, BANF1, PIAS2, GTSE1, SFPQ, BRD2, TUBA1B, RPS11, CCT5, NONO, IK, DDX5, GNAS, NUP153, ASNS, CAND1, DDX10, RARS1, TRIP6, TOMM22, DHX30, HNRNPA1, PDS5A, RFC1, LPO, SMC1A, RPL7, IPO5, CYFIP1, PHB2, PSMD11, THOP1, NUMA1, PRDX2, BLMH, BPNT1, RPL3, KHDRBS1, AHCY, IDH3B, RBM15, NUP155, PUM3, MEN1, UBAP2L, UTP15, DDX39A, PSMC2, TARS2, GOLGA4, NSMCE3, MAP1B, MRTO4, PLPBP, DHX37, EEF1A1, ZNF644, EEF2, SERBP1, GLUD2, RPS13, ZNF687, RRP1, RPL34, RPL30, SRSF9, APIP, OPA1, FCF1, GART, HSD17B10, GMPS, GAPDH, JUP, CKAP2, FBLL1, USP5, CMAS, IGF2BP1, RACGAP1, GSTM3, TOP1, HNRNPAB, DNAJC7, CCDC86, MAP4, IBA57, KRT78, TP53, CTH, PTBP1, RNF169, HNRNPA2B1, NUDT16L1, EIF6, CXCR4, RAB5C, ABCF1, CCT7, SPEN, SPCS2, GNL3, INCENP, AATF, PIN4, LOC102724159, ENO1, SMARCA4, DYNC1H1, TRIM65, NSD3, MPP1, MDH1, MARCKS, RPL17, SUV39H1, H2BC17, ZNF280C, SSR4, ELAVL1, CTTN, HNRNPH1, RCL1, PTPN11, RPS14, NFU1, URB1, NBN, PHF3, RANBP2, FOXK1, POLR2A, NME2, FLNA, H2AZ1, RBBP4, HSPA8, SFXN1, NOC2L, RTCB, DCD, H1-3, BOLA2, WDR18, CSE1L, H2AX, PDCD6, RPL26L1, PARP2, RPS3, NOL6, XXYLT1, RPS15A, RBMX, BPTF, BRIX1, LBR, NXF1, PSMD2, CPPED1, POLR2H, RPL7A, MACROD1, MECP2, RUVBL1, UTP4, ALB, CASP14, SNRPD2, PES1, SPIN3, RPL6, SLC25A13, NOLC1, EMG1, PPP2R1A, FASN, GTF3C1, FLNB, PSMD12, NOP16, NCLN, NUP205, AMBRA1, CHMP1A, RPL27A, AURKB, NFXL1, GGCT, RBM22, NUP85, RPS9, TRAP1, KRT80, PMPCB, UBA1, SEC24C, BAZ2A, SSBP1, SLC25A10, DPYSL3, CFAP20, RRBP1, RAD50, CCDC59, GTF3C3, NPM1, CDC45, MAGED2, RPLP0, UHRF1, HCFC1, DDX47, HSP90AB1, ACIN1, PGLS, VDAC3, GTF3C2, ATAD2, FUS, ACSL3, H1-0, NGDN, NOL11, REXO4, GCLM, GTPBP4, EIF2S3, ACLY, NUP98, RPL10A, KRT16, USP24, PSIP1, THOC2, GSPT1, STRAP, HSPD1, SEC63, SPINDOC, HRNR, SLC25A11, CBX3, CCT3, NTMT1, DHCR7, RPS2, ATP5F1A, MRE11, CAT, MSRB2, UBA6, BZW1, KRR1, POLDIP3, DDX19A, EFTUD2, HNRNPUL2, GPN1, CDC5L, KRT17, SPIN1, SKP1, TK1, DKC1, RAN, NOP56, CLTC, DNAJB11, IMMT, SLTM, RPL15, GLDC, BAG6, URB2, HSD17B4, LPL, KRI1, CCT8, HLA-DQB1, NVL, RPL13, HP1BP3, EIF2S2, ZNF512, RABGGTB, TRA2B, HNRNPC, MDC1, TUBB, PRDX1, HDAC1, CBX5, RPS3A, SBSN, ATAD3A, TXN, ZC3HC1, MASTL, HSPH1, U2AF2, PRDX4, BRD1, VIM, SEC61B, PSMD9, UTP14A, KIF2A, KEAP1, TSG101, RPS8, DDX56, AIP, TRIM24, BCLAF1, PITRM1, FBN2, RECQL, SF3B3, HSPBP1, CBR1, BOP1, SEPTIN9, CSK, PARN, HNRNPM, EIF5B, TUFM, BYSL, DCAF13, RPL22, NUP35, ZC3H11A, LRPPRC, PHF5A, PNO1, DARS1, SON, MCM4, LARP4, RAB18, RPS26, MSH2, KMT2A, C8orf33, DNMT3A, UCK2, CPVL, NUP93, CFL1, CSTF2, HNRNPD, CDYL, DNAJC10, KPNA1, RBM34, EPDR1, PML, SRSF3, RTF2, PLS3, MCM3, TUBB4A, PKP2, DNTTIP2, RPN1, RPL4, H1-2, CTSD, AMOT, XRN2, TBL2, SRCAP, SUPT16H, TOP2A, SUV39H2, COIL, TCP1, TUBA4A, IMPDH2, HSP90AA1, CHAF1A, LGALS7, AZGP1, SH3GL1, UTP6, DDX17, SUMO2, PHF12, EMD, TOP2B, TUBA1C, EEF1D, H2AC11, SRP72, ZNF598, HPRT1, GATAD2A, ERLIN2, PFN2, ILF3, MAGED1, KAT7, SURF6, RSF1, RCC2, MAT2A, EEF1G, DSC1, PPAN-P2RY11, RPL31, WDR12, RPS4X, PHGDH, HNRNPK, SUGP2, PTGES3, NAXE, LARS1, CNN2, RFC4, MTHFD1L, ATP1A1, PRKDC, FHL1, SMC3, MTA2, CHTOP, HMGA2, SCML2, PSMD3, U2AF1, H3C1, TPX2, KPNB1, IPO9, KIFC1, SEC22B, CBX2, TRIM28, GOLGA2, SLC25A28, RSL24D1, PSMD6, GLUL, SMARCA1, RRP8, RPA1, H2BC18, KIF22, CHAF1B, H1-4, IAH1, CYP21A2, RAF1, RFC5, PTER, HSPB1, RPL27, RRP1B, GTF2I, EED, PRPF19, PPIA, MIF

Column: 41467_2021_26588_MOESM4_ESM.xlsx-Supplementary_DATASET_3-Unnamed_2
Caption: Supplementary Data
Genes (1216): RPS27, CDK4, DNAJB6, DDX24, PSME3, TRIM56, DBR1, RPS2, CDC20, EIF3H, MRPL18, GTPBP2, CAD, VARS1, SLIT2, GTPBP8, PMPCB, PPFIBP1, MRPL23, HEATR3, NCAPD3, DDX54, ALDH1A2, TUT1, RBM27, ACACA, POLR2B, EIF2AK2, NAA35, AFG3L2, PCCB, GNL1, FARS2, AHCYL1, NUP214, DLD, CEP170, CPNE7, RPS16, RAB11FIP1, CIBAR1, LRRC9, SLC25A6, MCM2, SMAD9, RPP38, EIF4A1, DBT, DHX16, ANKRD17, EDC3, RPIA, CCT8, ZGPAT, HACD3, RBBP7, ATP5F1A, HNRNPAB, DNAJC9, CFL1, HUWE1, TUBG1, NSUN2, ZC3H4, DMXL1, SUZ12, ACAT1, ABI1, ZNF768, HDAC2, HADHB, MOGS, PNMA8A, RPS8, GAPDH, CTNND1, WDR36, HAX1, ATXN2, RPS25, DHX36, SETD7, POLRMT, DDB1, CTSD, RBM19, ZNF48, PRRC2A, KIAA2012, GRB2, EIF4B, MRPS16, TUBB4B, TUBB2A, RPF2, NCKAP1, RPL35, RPLP1, RPL27A, SMCHD1, PRPF40A, LRRC47, LSM14B, TIMM50, TDRD3, ELOC, PUF60, ACTN4, UTP18, SMU1, STRBP, SRPK1, TUBB4A, NAT10, MRPL38, HNRNPC, PARS2, CACYBP, DIMT1, MRPS5, METTL13, MAPK1, RAN, IDH2, PRKRA, PHB1, EIF2B4, PABPC4, RAD50, CNP, PINX1, H1-3, RPL22L1, DDX52, SH3PXD2B, CHLSN, MAP7D1, RBM22, HELZ, LSG1, SMC3, MRPS7, VDAC3, EIF4G2, USP28, KIF14, CKAP4, FXR2, SBSN, PLCG1, SRSF2, CPSF7, U2SURP, RACGAP1, ATAD3A, PSMA8, LARP7, AQR, RPS9, PRPSAP1, GMPS, RPL7L1, PES1, CAMK2D, RIOK2, RPL10A, DARS1, MRPS9, EXOSC3, TMEM214, DDX49, LARP4B, MAPK14, ABCE1, GTF2E1, MRPS35, TRMT2A, PPP2R2A, PRRC2C, TOP1, RRP15, SAMHD1, ZNF787, MRPS25, HAT1, KCTD12, PSMC5, EIF3A, MYH9, PC, HSPB1, RRBP1, RTRAF, HMCES, CIAO2A, ARCN1, EEF1A2, MORC4, H2BC11, RPL12, SPATS2L, MCM4, PDHA1, RPN1, POLDIP2, HNRNPH2, NOP16, SSR3, DDX39B, HNRNPDL, NOSIP, TXN, PPFIA1, YTHDF1, RBM25, RPS13, TOP3A, PUM1, EXOSC6, COPG1, DECR1, GTF3C1, RBBP4, MYBBP1A, RPP40, ZC3H8, DNAJA1, PPIA, GTF3C4, HNRNPA1, OR2AT4, RPS11, SRP72, RPL24, RPL23, BRIX1, NIPSNAP2, TXLNA, KPNB1, MIF, RPL31, PAICS, RPL3, PRPS1, WDR12, GIGYF2, PHGDH, SRSF1, POLR3A, KHDRBS1, KIF5B, BUB3, SLC25A11, UBE2O, BCAS2, PTCD1, MCM3, IGF2BP1, CUL7, ANP32A, CCDC47, SDAD1, MTHFR, SMNDC1, RPL30, RPL11, MRPL22, LUC7L2, ATP5F1C, H1-10, RPL19, MTHFD1, DCAF16, SHCBP1, PDCD2L, TRIP4, SARS2, POLR3E, EXOSC2, TSLIG3A, CCDC59, GOPC, SNRPB2, TSLIG3B, RPL7, SNRPB, YBX1, RBM34, MRPS24, SERBP1, MYH11, RPL29, EIF3B, POLR1C, HERC5, EWSR1, PHF6, MRPS23, PDLIM7, DDX3X, NAP1L4, SLC25A5, THYN1, STRAP, RPL36A, ZNF629, AFDN, NKRF, HSPA4, AK6, LARP4, GNL3L, ARIH2, MAGED2, YWHAG, NOP14, CHD3, KPNA6, MRPS14, DSG1, DAXX, ZNF346, NARS1, TSR1, PRPF3, DBN1, PDE12, MAGT1, MTDH, KPNA4, PDHB, DDX55, HNRNPH1, RPS23, IMP3, MARK2, CSTB, ALDH1B1, DTD2, RPSA, GTF3C5, RPL27, MYL6, BOLA2, PURB, CHTF18, NTHL1, BUD23, TRIM28, GTF3C2, IK, UBAP2L, RRP8, RSBN1L, NAA30, CCT2, DDX6, GATAD2A, RPS27A, POLR1E, LRPPRC, MRPL15, MRPS28, NTRK3, DDX50, HSPD1, PCCA, RAB13, EZR, ALOX12B, PARP2, RPS19, CHERP, TECR, FAU, MRPS17, DNAJA2, ZNF24, TUBB6, C1orf35, PBK, MAP4, SEPTIN7, SMC2, TENT2, ASCC2, RPS19BP1, NECAB1, SRSF10, CCT6A, EEF1G, C17orf75, ECHS1, SMC1A, SETSIP, CDKN2A, ASS1, SNRPD3, FYCO1, RTCA, LYAR, RPS21, PUS1, BLTP3A, RPL22, MRTO4, LLPH, MARCKSL1, EXOSC5, PABPC1, UBAP2, DHX8, RFC3, MRPL43, DHX9, SF3A3, PURA, TJP1, FMR1, UPF3B, HSP90AA1, VCP, TRIM4, CC2D1A, SLBP, DVL2, TMA16, KNOP1, EFHD2, PSMC3IP, CREB1, HLTF, MRPS31, HNRNPD, MAP7, EIF6, ECT2, PPP2CB, FRG1, RPL8, APBA3, EBNA1BP2, DKC1, PGAM5, PPIH, ZNF324, SMN1, HNRNPK, TRIM72, RPL36AL, YWHAQ, RPS17, RPLP0, ZC3HAV1, RCC2, ATG3, POP1, YTHDC1, ABI2, MRPS6, RRP36, SART1, USP9X, PREPL, PNO1, KIF5A, HNRNPA2B1, PWP1, CLNS1A, PRPF8, PRMT1, DDX28, GGH, TNIP2, NOP56, PTGES3, EIF2D, BCLAF1, ZNHIT6, ANXA2, CHEK1, U2AF2, H2BC12, H2AC18, THUMPD3, EPB41L3, RPS29, TCP1, CCDC137, SGPL1, MAZ, EPRS1, ASXL2, DRG1, EIF4G3, ATAD3B, YWHAZ, PYCR1, FARSA, RFC4, SUGP2, DDX10, ADAR, SNRNP40, KIF4A, MRPS27, TOPORS, EPB41L5, CCT3, WDR18, MAP4K4, PRPF6, KIF13B, RNH1, EEF1B2, HNRNPA0, AP2A1, EIF5B, FARP1, UQCRC1, TEFM, TARDBP, AIFM1, UBR7, PPP1CA, CKAP2L, H1-2, ZC3H15, SRSF9, HSPA8, LBR, C1orf174, RPS28, AGTPBP1, NUSAP1, SRSF3, RBMX, NIPSNAP1, MIPEP, LSM14A, BUD13, SNRPA, PKN2, NHLRC2, EIF5A, HNRNPA3, SURF2, PTCD3, CLASP2, RBM10, MRPS12, GPX4, STAU2, RPL26, TONSL, DEPDC1, RRS1, PDHX, HBA1, RPS4X, NAP1L1, SET, RBFOX1, CSNK2A1, RPL35A, NOB1, MAP7D3, HNRNPL, C1QBP, KPNA3, PPIL4, ARMCX3, NUP98, ASPH, CHTOP, MRPS18B, DHX57, HSPA1A, WDR5, ATF4, TP53, FUBP3, SRSF8, UQCRC2, PRDX1, ESF1, RBMX2, SRSF4, MRPS30, PRMT3, ZC2HC1A, NUP88, GRWD1, BCKDK, EIF2S1, NEMF, SF3A2, SLX9, CSNK1A1, SLK, CCDC8, PELP1, CSTA, CSNK2A2, SMC4, CCNK, PCBP2, SCAF11, PIP5K1A, MRPS10, SACK1F, NELFA, TP53BP1, WAPL, TOP3B, DDX47, PHF8, FARSB, FTSJ3, MELK, MRPL47, NUP93, RBM14, HNRNPUL1, MTFMT, ILF3, SRSF6, HSP90AB1, UBXN7, NUDC, RPL4, MOV10, KIF1B, TARS2, WDR70, DIAPH1, RBM28, SSR1, LARP1, ILF2, ABL2, FXR1, CLPB, RPS6KB2, LARS1, G3BP1, ENO1, EIF4ENIF1, TPP1, SF3B2, CKAP5, MRPL19, IGF2BP2, ELOB, CWC15, SMG6, IRAK1BP1, EEF2, PRKAA1, SF3B3, RFC2, GNL2, USP10, CAMSAP3, POLD3, MTPAP, NSUN5, USP7, SLC25A13, TRMT6, SLC7A6OS, EIF2S3, PLOD2, GSTP1, PLEC, NOL10, ALDOA, IPO5, KIFC1, GARS1, HCFC1, GTF3C3, PABPN1, RPL34, MCCC2, RIOX2, CSDE1, ACADM, NPM3, WDR82, RPL18A, RPL6, SEC22B, XRN1, RPS14, IRS4, TET1, SFN, IGF2BP3, AP3B1, ELAVL1, H4C1, SRP14, PTBP1, PATL1, LRRC59, PDCD11, XPNPEP1, AP3D1, FERRY3, GTF2I, RBM15, LTV1, HNRNPM, RPLP2, EMD, FN3KRP, FSD1, IPO4, MRM3, PDK3, ANKHD1, LPCAT2, CMSS1, DAGLB, APEX2, RPS18, SRBD1, C11orf98, HSPA9, ACAD11, RPL38, ZC3H7B, DNMT1, DDX1, ATXN2L, ELOA, GNL3, DNAJC2, UBA1, RFC5, NUP153, LRRC40, PPAN, SYNCRIP, RPL7A, RRP7A, FUS, CDC7, PLPPR4, EIF4E, SUFU, RPL28, HADHA, STRADA, MSH3, ZNF428, YRDC, REPIN1, TMEM33, H1-0, PPP2R1A, CAPZB, CDC5L, ZCCHC8, IMPDH2, SRPK2, RPL9, DNAJC13, POLQ, LCN1, PRPF31, DZIP1, SPINDOC, RPL32, PKN3, ZNF326, THRAP3, ZFX, PKM, ACTC1, ZNF598, DHX15, NUMA1, PRKCI, RPS20, RRP1B, SIRT1, PCNA, CCT7, GPATCH4, AMMECR1L, MRPS11, RRP1, LGALS9B, RECQL, CCAR2, XRN2, MYL12B, PRC1, H3C1, FEN1, GAR1, C8orf33, EXOSC4, RPL5, MMAB, DARS2, RPS3, RPL10, CGGBP1, NMT1, SLC25A31, NCBP1, HNRNPR, DNAJC21, AKAP8L, SPIN1, AP2M1, NUP50, EIF3I, PYCR2, KPNA2, DNAJA3, EXD2, PRPF18, CDK9, CTPS1, MKI67, SSB, G3BP2, PLPBP, DSC1, FKBP8, TUBB3, NOC2L, NME6, CDK13, THUMPD1, RSBN1, SUPT5H, PLRG1, UPF1, CDC73, EIF2S2, MRPL45, NONO, RPS26, EEF1A1, PARP1, GPKOW, IPO7, FAM91A1, THOC3, BYSL, RTCB, RPL17, ALYREF, ADAMTS1, CROCC2, DLAT, MCCC1, HNRNPU, SRSF7, CAPRIN1, PPM1G, MRPS15, MYO1C, AP3S1, RPS24, MORF4L2, SUPT16H, FLNC, MRPS26, PIP, DIS3, MCMBP, NHP2, ANP32B, POLR2E, EIF4A3, MRPL44, MRPL3, DNAJC7, MCTS1, H2AX, MRPL16, GPRASP2, GRSF1, RBM17, XRCC6, MYO9A, RPS27L, HSPA14, NUDT21, TUFM, TBCB, TMPO, ANP32E, MTHFD1L, KIF2C, RARS1, ZNF512, DDX21, SEC61B, SF1, ALKBH5, USP15, LDHA, LMNA, HNRNPUL2, CDKN2AIP, NHSL3, UBE2R2, MTA2, OSGEP, WASF1, SLC25A1, ZNF711, PRDX2, LSM12, PLS3, DDX41, RAE1, PRKDC, YWHAE, PGRMC1, CHAF1B, SART3, ATP5PO, HDLBP, SLC25A12, CKAP2, YBX3, HABP4, SF3B1, METTL1, MTREX, CTBP1, ZSCAN30, MRPS34, NHERF2, PRMT5, SF3A1, SLC25A3, GEMIN2, NPM1, DHX37, TCERG1, RPL18, KLC2, RPL23A, AGO2, AGO4, TRPM4, EIF2A, ZFR, CLASP1, MYEF2, HNRNPF, EIF3D, MYO1D, QKI, WASF2, RUVBL1, RPS12, MRPS18A, NSRP1, RPL13A, RPS15A, RPL37A, PIK3R4, FAM120A, VIM, EML4, HSPA5, RBBP5, NOM1, NOC4L, HLA-C, CSNK1E, TJP2, CLPP, SRP9, SFXN1, MPHOSPH6, DAP3, PHB2, XAB2, RPL36, GOLGA2, RPS7, C11orf68, HSFX4, YTHDC2, IGHMBP2, FIP1L1, RBM33, RPL21, PRPF4, CWF19L1, TBC1D10A, RBM42, HSD17B10, NLE1, ABT1, WDR77, PCBP1, REXO4, THOC2, EXOSC9, EIF3E, MCM6, ARIH1, TOMM22, XRCC5, PPP1CC, LANCL1, EIF4G1, SPATS2, DSTN, SF3B6, IARS1, PELO, ARHGAP39, MRPS2, SMARCA5, EFTUD2, ABCF2, KIF2A, HSPH1, KRR1, MRPS22, RRP9, NCAPH2, STAU1, GLUD1, RPL39, DDX17, MCM7, RPUSD3, SLC25A24, NCCRP1, GPATCH11, ZFP91, SERPINH1, AASDHPPT, KRI1, SEMG2, ZNF638, PRPF19, FTO, RACK1, JUP, TSPYL1, MAP4K3, RBM26, EIF3F, EIF4E2, ACLY, MPLKIP, SNW1, DPY30, LLGL1, EXOSC10, POLD1, MACF1, PSMA4, DSP, SND1, FBXO3, HBS1L, RPS6, NET1, RPS15, HELLS, DDX56, RSL1D1, RPL13, NOP58, DDOST, LMNB1, UTP14A, USP39, SNRPD2, TRIM25, HSD17B12, POLDIP3, RPL14, CCDC86, VPS4A, FTH1, PDLIM5, DDX27, NPEPPS, LOC102724594, SHMT1, RBM23, WDR6, HNRNPLL, RPL15, NUCLEOLIN, SFPQ, BCKDHA, TBL3, ASCC1, COPB2, PPP1R10, OLA1, FABP5, CRNKL1, TUBB, RPS3A, CEP78, ZNF207, CYFIP2, MCM5, PFAS, COPS3, XRCC1, HP1BP3, MID1, RANGAP1, ALDH18A1, YTHDF2, RBM39, TFAM, NOP2, MRPL11, WDR76, NOP9, DDX18, DHX29, RUVBL2, KPNA1, TCEA1, H1-4, GNB1L, LDLR, ILK, ERH, HEXIM1, DROSHA, NUMB, MATR3, NRDC, RPL26L1, DPM1, TRAF4, EEF1D, SEC23A, TFB1M, NFX1, RPP30, ZNF574, RPS10, ASCC3, COPA, IDH3B, CCT5, DDX5, RAB12, TRMT10A, DHX30, RPS5, DNAH9, CCT4, RBM12, CTNNBL1, ARHGEF2, ZNF703, GTPBP4, SNRPD1, PCMT1, SERPINB3, COPE, PCGF3, TRIM26, RING1, PTDSS1, GTPBP1, RCC1L, AHSA1, FBL, NUFIP2, TCF25, TCOF1, TRIR, RFC1, MEPCE, PLCXD2, SNRNP200, GLO1, GNAS, ETFA, CENPV, TRUB1, COPB1, CYFIP1, HBB, WDR11, SRRT, CPSF6, NUP160, AAMP, TRA2B, RBM4, SFXN4, PRSS3, TBL2, SRSF5, AP2A2, LACTBL1, KHSRP, MSH2, CTCF

Column: 41467_2021_26588_MOESM4_ESM.xlsx-Supplementary_DATASET_4-Supplementary_data_4_Significantly_differentiated_genes_from_HEK293T_SPINDOC_KO_vs_WT_cell_lines
Caption: Supplementary Data
Genes (849): GPR50, H2AJ, IGSF9B, ERFE, C1QTNF6, LCOR, CNNM4, SLITRK5, NID1, ANXA1, NETO2, TRIM5, SLC9A5, ZRANB1, EDEM3, LMBR1L, RRN3, DTL, RCOR1, OLFML1, ZSCAN16, STC2, IL13RA2, FADS2, MESP1, LRATD1, DYDC2, BTNL9, TRIM44, MAT1A, FUT1, SHB, TJP1, SOX12, PRICKLE4, HOMEZ, GUCY1A2, MAN1A2, ITGB8, SGK1, CCND2, EXOC6, SHISA8, EID2B, CORO6, IVNS1ABP, WDR27, MOSPD1, NKX3-2, NALF1, TYSND1, TOX3, KAT6A, CENPT, CCN2, ALKBH7, GPAM, USP38, EMX1, EPHB6, PGM2L1, TSEN15, B3GAT1, SPANXN3, OGA, AFF4, NFATC4, SIX5, ZNF267, TMEM74B, NT5M, PPP1R14A, SLC12A8, TATDN3, ZNF133, TXLNA, STXBP5L, ZNF670, HAUS5, ASTN1, DNAH17, MAGEA12, CRABP2, SIVA1, MAFB, TRIM21, CCKBR, RUNX1, ZIC3, EPRS1, HECA, ZNF251, KAZALD1, EPHX1, SELENOO, GATA5, TPRA1, PDZD8, NCOA1, GIGYF1, MIDN, HBQ1, EPHA1, PAX7, TXNIP, LRP11, LMF2, FAM168B, OLFM1, COMTD1, ING3, FOSL2, TET3, CD44, USP37, MRNIP, HCN3, CYRIA, ARHGAP20, H2BC11, AMOTL1, CREBBP, H3-3A, DMXL2, IGFBP2, KLF15, LIN7B, KIFC2, FAM222A, SLC2A8, NOL4L, RGP1, ZNF45, MARK2, FOSL1, TUBA4A, ICAM5, FAM174B, ENDOG, ADAT2, LHX4, SMYD3, PAN2, OBSL1, IMPA2, KIF5C, FBXL6, EFNA1, MSX2, GOLGA8B, H2AC6, CADM1, TOP3B, HAP1, CCDC85B, MXD3, TUBB3, C17orf58, TMEM160, CD33, SHC2, SEC31B, FOXJ3, ZNF467, B4GALT6, CRMP1, KIAA0319, B9D1, FGFBP1, MKRN3, BCKDHA, TTC13, GOLGA8A, NR5A2, ELF1, HEXD, AR, OLFM2, DLG5, SLC25A37, SC5D, HMG20B, CXXC4, OGDHL, VAMP1, CLEC4F, ZNF160, IGDCC3, MID1, ANKRD9, SH3GL2, TEAD2, PPP2R2A, TRIM58, ZNF492, ADCK5, RAPGEF2, FBLL1, ATP6V0D2, CEBPB, PLEKHB2, GAN, SPINDOC, UCKL1, H2BC5, NR4A2, TRHDE, ZNF334, RHOT2, DDX3X, H2BC12, ZNF514, USF3, CLSPN, SORCS1, MNX1, FOXF1, IGLON5, TMBIM1, CBL, USB1, FZD6, SPPL2B, MRI1, ZNF148, DNER, TCEAL2, CFAP410, ZNF276, FOLH1, PGGHG, RNF6, ETV5, CD68, AMH, HELZ, LIFR, PRRT4, PLA2G6, FAM78A, FAM193B, COLGALT2, ASB9, MAPK1, ETV4, RPP25, MAL2, PHEX, TIAM1, LNX2, PANK3, ZNF682, EFNB2, SLK, BTBD9, TRIM45, PREX1, ADAM12, CLK2, H1-0, NEDD4L, ELL3, SAMD13, CD40, SERINC1, BRICD5, JAKMIP2, LEMD3, FRG2, KCNC1, TBX6, SOX30, SLC12A2, VWA5A, NOVA2, CC2D2A, CSAD, ARHGEF12, LZTS2, AKAP13, TLK2, LYPD6, FAM53C, RND1, CCDC78, CHTF18, SMPD3, TMSB15B, FZD2, C1orf74, UHMK1, TSC22D3, PRXL2A, TNFSF9, SCCPDH, BRPF3, PDK1, EGR1, ZNF430, AFF1, DMRTA1, SHOX2, SLC43A1, NRBF2, ASAP1, ARSA, SETX, H1-10, SACK1G, ESCO2, SEMA3C, HEBP1, AOC2, KCNC3, CDH11, SEMA6C, CSRNP1, RAC3, SLC16A7, HAGHL, NR3C1, BORCS7, HERC5, KYAT1, ZDHHC14, PTMS, IDH2, BTG2, GMEB1, SPRY4, KCTD12, DPYSL3, KLHL17, PEX6, ZNF776, IGIP, SDC1, SESN2, SLC9A1, PABPC1L, JMJD1C, GPC2, TMEM44, KCNJ12, PLCXD1, PDGFD, FRS2, CAPRIN2, PLK2, GAA, OR51B5, ATF1, ARC, DCP1A, FBXL8, FAM219B, DIP2A, KIF3B, TMEM143, SERPINF1, APC2, STC1, NTHL1, BARX1, ZFR, VCL, GLI1, TRMT1L, NAGLU, NELL1, TRAM1L1, ADGRE2, ACTR2, COQ8A, GABRE, VGLL2, STMN3, AGER, MED13L, HSPB8, KDM2A, ITM2A, PRPS1, ZCCHC8, LMNA, MSX1, PDE1C, MAGEB6, PYCR2, ACADVL, NUDT13, SREBF1, MAN2C1, EMILIN2, TMEM54, TSPYL4, ZNF691, RCN3, PGAP4, EPC2, GFI1, LUZP2, SFT2D3, RPL36A, LIMD2, ST8SIA2, SEMA6A, KLK7, HBE1, ZFP62, COL18A1, RAD52, ZNF883, ERV3-1, TFB1M, CRTAC1, HAUS4, NEB, WDR5B, C11orf71, FAM13B, PGAP3, NRDE2, REST, ZNF644, BEX5, HSD11B1L, SOX21, BMPR2, SMCR8, FBXL7, TMCO6, HIF1A, ZNF248, L3MBTL3, LYPLAL1, PPP2R2C, SHISA3, C3orf80, SULT1A1, ASS1, NENF, STK17A, TIPARP, TOPORS, TRAPPC14, RLF, GTF2B, YTHDF3, ZZZ3, FBXL16, ARL17A, RUMY1, NACAD, CHST8, LRRC34, SLC37A4, ETV1, ZC3H6, OAT, MAP2, RUNX1T1, SPACA6, ZNF317, RIMS4, FAM156B, PSAT1, DNAAF11, KATNB1, TMEM38A, ZNF845, CCDC186, APBB3, SCNN1D, GTF3C4, LPCAT4, RAB11FIP1, CADM4, TSHZ1, SMAD7, CEMIP2, MED1, FBXO4, SPRING1, CHM, SWT1, RPP25L, PROCA1, DDIT4, AHCTF1, SLC25A44, MATCAP1, FAM86B1, EIF2AK2, FH, GABBR1, PPM1J, PPP2R5A, ADAMTS5, RPS29, PACC1, DLX5, ARGLU1, ATF5, DDN, PARD3, MYL5, PRSS53, HSD17B10, MARCKS, DNTTIP2, SHCBP1, IQCE, MMP10, ZNF592, WSCD1, RAB31, MAPK12, LRRC75B, SPC24, TRABD, HSF2, ARL13B, IGDCC4, KDM5A, PPP2R3B, PHGDH, SLAIN1, NREP, C1orf35, CLU, ENC1, GSTO2, CDK12, CCDC74A, PHAX, WDFY3, GIPC3, COL12A1, UBN1, KLHL15, ISYNA1, NLRP1, ARV1, AGO2, VPS4B, MIF, EIF3K, RNF11, NOTCH2, IL6ST, TENM3, RFPL4A, LAMB3, ENOSF1, COL6A1, TINCR, C1orf21, NME3, TEX15, ZNF347, LUZP1, BMF, CDC5L, ZNF778, ZNF83, ACAN, MYO1D, H3C6, NEU1, GABRG2, H1-2, TNFRSF10D, GRM2, TOR3A, VSIR, PPP1R15A, NEK8, MYO10, LRRC8A, PIF1, PPOX, NRN1, TUBE1, NOG, RBM22, ZKSCAN2, UBASH3B, AP1G1, BBC3, DUSP1, CFAP119, VPS18, THEM6, ZCCHC12, ZNF497, LRRC45, PCK2, CEP135, SPRED2, LRRC4, TENT5C, CARMIL1, RNF125, MAPK8IP3, PMAIP1, METTL3, MAGEL2, TARBP1, ZNF605, PRRT2, POMK, BICC1, SIRT1, BCAT2, FASTK, PTPN18, KHDC4, PIDD1, MSRB2, ZNF672, VASN, GLI4, VEGFA, D2HGDH, BAMBI, SERTAD1, CTH, SLC25A11, KRTAP21-2, DTX4, EFHC1, SAT1, MUTYH, ARHGAP33, SP110, GCC1, SERPINI1, SLC33A2, LMCD1, RASGEF1B, PHLPP2, FCSK, TPM2, SLC22A15, TMEM229A, AKIRIN1, EPHB2, STUM, GOLGA6L9, SLIT2, TMEM175, TNFRSF13C, MMP13, GNG4, VCX, UBE2T, GRIK3, SMARCD3, PHLDA2, HYI, PLAGL2, SPEN, KNL1, NTPCR, ZNF496, CCNO, KIF1A, EEF1A2, PKDCC, PCDH7, PHYKPL, SLCO3A1, TMUB1, CCNL2, MST1, BTBD7, LRP8, ABLIM3, MZT2B, REX1BD, PCF11, PSTK, FAM91A1, TEAD1, FILIP1L, AGAP6, LOC102724023, PGR, ATF7IP, BBX, TRMT2A, SNRPE, NEDD9, MDM4, EIF2D, HES4, HNRNPU, PAQR6, TNC, CDK5RAP3, KLF4, VLDLR, ETV3, DDX11, ARVCF, GALNT12, TMEM80, LINGO1, SLC22A31, IGSF1, PANX1, QPCTL, ANXA3, OR8G5, KLF14, NR1D2, KLK8, TIGD1, COA5, RAPGEF1, TEX22, GPR37, VASH2, UCHL5, LENG8, SPMIP5, PIGL, UGCG, WDR18, TMEM9, JDP2, PPP1R35, KMT5C, ANTXR1, LIG1, TUFT1, EZH1, SERPINB8, ADGRA2, ECI1, CRISPLD2, THBS3, EGF, APLN, C16orf86, SACK1H, MAP3K2, ZNF654, PPP1R12C, GBF1, PRKCB, SLC6A9, BNIP2, MAMDC4, CAPNS1, ICE1, CDH4, C21orf58, ENO3, IGFBP3, POM121C, HEYL, TELO2, FRG2B, PER3, SEMA4A, POU3F2, STX3, CACNG7, CERT1, ASIC3, ZDHHC8, MAGEA1, U2AF1L4, ZNF692, NKX6-1, RRAGC, SP9, METTL17, KLF9, GABRQ, RECQL4, POU4F1, ANKZF1, MPZL3, KLHL4, NIPBL, NGFR, PAQR4, CNPY1, NEIL1, ARHGEF18, TACC1, MRPL55, RNPEP, TCEA2, STING1, DDX10, PRSS23, CDK10, DHRS2, LMTK2, HLX, PLEKHH3, ADAMTS12, RAB32, CBS, FOS, HYDIN, ZNF268, ACER3, ROBO1, CDPF1, SH3BP5L, TMEM129, DOK6, SPTY2D1, FOSB, HSF4, REEP3, MED13, PIK3C2B, ZNF117, HBEGF, SNX19, LSR, MAGEC2, ZNF503, SH2D4A, OXLD1, RAB3GAP2, SDC2, TMEM161A, B4GALT5, RYBP, TGOLN2, MIGA1, TUBB2B, ADAMTS16, SNAI1, PPP1R3E, TBC1D4, GTSF1, ZNF28, SLC47A1, MVB12B, SP100, RYR2

Column: 41467_2021_26588_MOESM6_ESM.xlsx-Fig_3-Unnamed_0
Genes (13): CCND2, CREBBP, MAPK12, H1-2, ATF1, FASN, MDM4, TOP3B, MAT2A, SPINDOC, PPP2R2C, DDX10, RAD52
